Paper: PMC8742237
Gene lists read by software from the paper's tables and supplementary files (Rummagene). Names were converted to human gene symbols, whatever the organism studied; row order is not kept.

Column: JCMM-26-163-s002.doc-1-Supplementary_Table_3_Top_20_deregulated_mRNAs_detected_using_microarray_1
Caption: performed for each sample. The relative expression levels of the lncRNAs LINC01128, MIAT, CYTOR, ZEB1‐A**S1**  Tables S1–S4  Click here for additional data file
Genes (20): ANO6, C20orf96, CAB39, FCGR3B, FYTTD1, KIAA1586, MITD1, MND1, NUP50, OR4D10, PHF20, PPAN-P2RY11, PWP1, RBM17, SLC22A4, SLC8A2, SSB, THAP5, TTC28, ZNF275

Column: JCMM-26-163-s002.doc-1-Supplementary_Table_3_Top_20_deregulated_mRNAs_detected_using_microarray_5
Caption: performed for each sample. The relative expression levels of the lncRNAs LINC01128, MIAT, CYTOR, ZEB1‐A**S1**  Tables S1–S4  Click here for additional data file
Genes (20): AOX1, APLP1, C15orf62, CHAC1, COPZ2, HSPA1B, ID3, IFI27, JOSD2, LRRC45, MAFA, MRGPRX3, NTSR2, PPL, R3HCC1, SLC38A6, SYT17, TMEM52, TNNC1, USHBP1
